Paper: PMC12523076
Source: Rummagene, which extracts columns of genes from supplementary tables. Genes are given as human symbols even where the study used another organism, and not in the table's order.

Column: mmc6.docx-0-Gene_ARID1A
Genes (7): BRCA1, ATM, BRCA2, FANCA, CHEK2, ARID1A, NBN
